Paper: PMC13543803
Gene lists read by software from the paper's tables and supplementary files (Rummagene). Names were converted to human gene symbols, whatever the organism studied; row order is not kept.

Column: mmc1.pdf-2-PLAU
Genes (13): AHR, LMNB1, CA14, HTR2A, PLK1, CA9, SDHB, ADO, PPARA, HPGD, LCK, ACKR2, NOS2

Column: mmc2.xlsx-Sheet1-Table_S1_The_target_genes_of_pentachlorophenol_PCP
Genes (260): PTPRC, GLP1R, TACR2, ABCB1, GRM2, NOS3, TDP1, HRH3, HSD17B3, SDHD, HTR2C, CHRNA4, RAPGEF3, ACCS, SLC6A2, HDAC4, PDGFRA, RPS6KA3, PLIN1, GRM4, TTR, JAK2, ADRA2B, MAOA, CHRM1, HTR6, CDK5, CA14, NOS1, UCHL1, HSP90AB1, MCL1, XDH, CSNK2A1, DYRK1A, MAPK11, PIK3CB, PTGFR, ADRA2A, SIRT2, CYP2C9, HCAR2, SULT1C4, SLC6A4, IDH1, CBR1, MDM2, NR1H3, HTR2B, FLT1, ROCK2, POLN, CHRM3, SLCO1B3, TARDBP, CYP1A1, CYP19A1, PLK1, CYP2C19, BCL2A1, RIPK2, SIGMAR1, FDPS, SLC9A1, MAPK14, ERBB2, CES2, ESR2, SLCO1B1, HRH2, PARP1, FLT3, ALOX5, CHRM5, ACHE, TERT, PDE7A, PIM1, PRKCE, HRH4, TLR9, EGFR, CTSG, CASP3, NR2E3, PNMT, MAPK3, HTR1A, AHR, SDHC, HSD17B10, CYP11B1, ACE, CTDSP1, CNR2, TAAR1, CACNA1H, GRIN2B, METAP2, ESR1, CHRM4, ALPL, CA9, NR3C2, CYP2D6, NR2F2, AKR1C3, NFKB1, CDC7, GLS, RAPGEF4, HSD11B1, MGLL, PLAU, KDM4A, LCK, VDR, RORA, ALOX15, S1PR4, THRA, HTR1F, IMPDH2, CA2, CDC25B, ERN1, GRIA2, TSHR, DRD1, GMNN, PGR, CA5B, PTGES, CXCR2, CHRM2, NR1H4, GALE, RGS4, PRSS2, OPRL1, EPHX2, KIF11, RNASEH1, S1PR2, PNP, DHODH, IRAK4, ANPEP, RPS6KB1, SYK, DRD2, SMAD3, ADORA2A, NOS2, LIPE, ROCK1, ADRA2C, CA1, SLC6A3, SDHA, POLK, CNR1, CDK2, KAT2A, PTGS1, SIRT1, HNF4A, CASP9, CDK1, MIF, LMNA, NR3C1, CA7, PRKACA, HTR1B, TBXAS1, CYP11B2, ABCG2, CHEK2, VCP, RORC, APOBEC3G, MAPT, MAP2K1, CES1, AR, HSP90AA1, HSD17B1, CA13, CA12, DPP7, PIM2, TUBA1A, APOBEC3A, HTR2A, S1PR5, HPGD, HTR7, GPR35, CYP17A1, CA5A, THRB, PLIN5, RAC1, ADORA3, CCR1, TP53, CACNA1B, ADRA1A, AKR1B1, DRD4, DRD5, PPARD, CA6, CXCL8, CYP2E1, SDHB, MAOB, NFE2L2, RELA, TUBB2B, PTPN7, SCN5A, ATP4A, DRD3, HTR5A, HSD11B2, CHRNA7, ALDH1A1, HRH1, GSK3B, DUSP3, PIK3CA, MAPK1, PTGS2, FOLH1, PTH1R, CHRFAM7A, HTR1D, MAPK10, GPBAR1, CLK1, HSD17B2, PLA2G1B, DNMT1, PPARG, OPRK1, HTR1E, GSK3A, STS, DPP4, CYP1A2, FYN, CA4, ADORA1, PLAT, GALR3, P2RX7, MMP9, APP

Column: mmc3.xlsx-Sheet1-Table_S2_The_BLCA-related_genes_identified_by_the_GeneCards_OMIM_and_TTD
Genes (949): PLG, HIF1A, UHRF1, JAK1, FGFR3, LRIG2, CCL5, CDKN2A, FHAD1, ANGPTL3, EREG, MRPL20, NRP2, S100PBP, FOXA1, XRCC2, CXCL1, CHD1L, TIMP3, SMARCA5, ESR1, ZBTB17, MST1R, CTAG1B, VAMP3, IGFBP2, HES2, VEGFA, TRNP1, KLHDC8A, YAP1, TYMP, RBM15, LEFTY2, MGMT, KRT19, RPS8, FGF3, XAF1, NIT1, PRKDC, EPCAM, PSMA3, CHD5, MAP2K2, MPZ, MET, BIRC5, ANGPT1, KISS1, NRAS, TAF4B, BCL2L11, CRNN, DAPK1, DNMT3B, PEAK1, PRC1, PLEKHG5, CXCL12, KDR, ID3, WWOX, HYOU1, PRXL2B, CDK11A, DEPDC1, PLCH2, TK2, PDZK1, ERBB3, PRRC2C, C1QTNF12, GPR153, UGT2B7, ALK, RBPMS, F11R, CLSTN1, METTL13, AMFR, AURKAIP1, DCAF6, RARB, MUTYH, KCNAB2, MTAP, RNF220, ARHGEF16, ERMAP, ANXA1, TERT, ESR2, PDZK1IP1, FOXD3, PLK3, BRAF, CDC25C, TNFRSF18, VHL, ACTN4, TGFBR1, TEP1, BRCA1, SLC19A1, RLF, MMACHC, ELF3, TACSTD2, ALOX5, PIK3CB, USP48, ADPRS, FOXH1, RNF11, XPO5, HPSE, GALNT1, CD40, TOP1, ATP2B4, NBPF12, PLVAP, S100A12, RHOA, SYP, CDC73, RHOC, KLF5, TOE1, COMT, TP53, GPX1, EGR1, ARID1A, NTRK1, CCNF, DISP3, CLCNKB, SERPINB5, DIABLO, MUC2, FUBP1, MMP23B, HAS2, CASZ1, LRRC42, SMAD4, AKT1, DIRAS3, TGFB1, FGF6, SMIM1, GJB2, GSN, IGF1R, STAT5B, DNMT1, DSTYK, VEGFC, PADI6, GDAP2, SH3GLB1, POU5F1B, SH3BP2, HS2ST1, MAPK1, CYP1A1, TTC4, NAT1, MESP1, SLC2A1, PUM1, NGFR, ERCC1, KLF4, INKA2, PSMB4, CTAG2, ERCC6, TNFRSF8, IL1B, SYTL1, ADORA1, NBN, SCYL3, AGMAT, SSU72, CLU, CADM1, SLC35E3, PTPRF, ABCC1, THAP3, GSTT1, CD8A, DAB1, CXADR, MMP12, PER3, PLEKHM2, EZH2, ADARB1, CENPS, DOCK1, SPAM1, FBXO6, PTGS2, SHH, VANGL2, IL2RA, LEMD1, TRIT1, TNFRSF4, CDKN1B, BRINP1, SDC4, CD274, PIK3CG, NR0B2, STAT1, MMP2, DDI2, TGFBR2, S100A8, PYCARD, RAF1, ZKSCAN1, PRCC, DPH2, CXCL10, CYP4B1, CCN1, AGRN, EPHA2, POGZ, XPA, TPM3, CLCN6, CPLANE2, UGT1A1, NQO1, RRAGC, S100A4, EIF4G3, TIPE2, EXOSC10, TRIM62, FGF2, CYP19A1, ZFR, HDAC1, DAPK2, BTG2, KLK3, MT2A, GPX7, CSF3, GNL2, TP63, RAD54L, AJAP1, BSG, TNF, THBS1, ELAVL3, XRCC4, VTCN1, ELOVL1, ABCB1, CDK4, TMEM240, DHRS3, GRB2, ENO1, SOCS1, PCSK9, IGFBP3, NAXE, STAT3, KIF20B, ABCC3, ERVH48-1, UROD, CA6, LAMTOR5, MSH3, CAMTA1, CYP1B1, RAB27B, SERINC2, PLAUR, SELENON, MAGEA10, DPYD, CCNA2, NBPF1, PRDM16, BCAR3, ANGPT2, BRIP1, ERBB2, IFNG, SELE, ZMPSTE24, NME1, CYP2C9, S100A7, PPIE, SELENOF, PINK1, CTCF, PTK2B, ATAD3B, S100A11, MTOR, CYCS, GSTA1, SLC7A5, MXRA8, TSC2, SETD2, HSPA8, MMP9, LAMA4, MTHFR, CDC42SE1, RALA, SLC35E2B, PARP1, CDH3, MMP7, CDKN1A, KLHL20, EGF, AGTRAP, YBX1, GSTM1, YY1AP1, CLCC1, APEX1, TFF1, CGB3, CYP2C19, KLHL17, WEE1, IL4, WNT4, RERE, ASAP3, CDK2, IL15RA, EPAS1, CALML6, PAX7, ICMT, CTLA4, AR, SRM, MYCL, FLT1, NOC2L, AHR, STRIP1, SNAI1, PTPRU, MTRR, CYP2E1, KDM6A, PEX14, CASP7, G6PD, PKMYT1, RPL11, CTSK, DNMT3A, MPL, TNFRSF9, CCNE2, YTHDF2, BLACAT1, RAD23B, CPTP, SPEN, VWA1, UPK1B, BMI1, PIK3CA, MUC16, XIAP, ERCC2, GRN, SDC1, GFI1, ERBB4, PARK7, REG4, MFN2, PTPRZ2, NCSTN, CCNB2, TIMP2, NOTCH2NLC, MT-ATP8, MCM7, PPARA, TNFRSF1B, TOP2A, MYC, IGSF8, HSPA4, ANXA5, MAP2K1, AREG, TRIM33, CCL22, MUC7, HPRT1, FBLIM1, HSPD1, GNAS, IL2, CLCA2, PDPN, ATP13A2, HPGD, ISG15, NUMA1, KRT20, SLC45A1, MARCKSL1, EIF4E, CAV1, ILK, XKR8, ATP7A, ACADM, ZC3H12A, CFLAR, NOS2, CCND1, HES3, RPS6KA5, ERCC4, GPR157, NOL9, MIER1, PLOD1, CD4, TSPAN1, TAL1, VCAM1, CYP2D6, ABCG2, BIK, ESPN, GPR161, OGG1, HMOX1, PRDM2, IRF1, TARDBP, LIAT1, MT1E, LBHD1, VEGFD, UBE2J2, GABRD, KRT18, POLB, RAG1, HSPB1, SDC3, DFFA, TOP2B, FGFR2, LCN2, SRARP, MTR, CBS, PML, PRDX1, UPK1A, IL18, TP73, ADGRL4, EP300, LEP, UVRAG, ARHGDIB, PLK1, SFPQ, RUMY1, FHIT, HAND1, FGFR1, IL1RN, IL10, CCND2, DRAXIN, CXCR4, TWIST1, IGF2, TBX3, BCL2L1, MT1X, ETS2, CD9, MMP14, MOB3C, CFH, WRAP73, PMF1, NBL1, MUC1, IQANK1, ERCC5, FAS, ACTRT2, THEMIS2, CDK11B, HECTD3, LCE3C, HSPB7, SESN2, TTN, KDM1A, RBP7, VANGL1, CYP3A4, FGF4, CELA2A, LRRC38, HES4, TNFSF10, EFHD2, CDC20, HBEGF, MKI67, IGF2R, RUNX3, MRE11, SLC25A34, PMS2, PIK3R1, NNMT, HYAL1, SNCG, IGF1, DRAM2, FOXO1, BCL10, EPHX1, NFATC1, XRCC3, MMEL1, F5, RREB1, KIF1B, CD27, ROR1, ATAD3C, MMP13, NPM1, PGD, TINCR, BLCAP, RPL22, PCNA, CA9, JUN, MMP10, FOXO3, MYLK3, SNX27, ATAD3A, EGFR, B3GALT6, PEX10, NAT2, SOD2, CTNND1, DVL1, UBR4, PSCA, LTA, CITED4, NPPB, VCL, CDKN2C, ANG, SFRP2, FABP4, SLC2A5, DYNLT4, WDR77, TFDP1, H6PD, GSTM5, UPK3A, ARHGEF19, CELA2B, APBB1, ATF3, PERM1, KRT8, RXRA, SVBP, MASP2, MDM4, XPC, FAAP20, CTNNB1, FBXO44, SYNE3, BAK1, PTP4A2, LIN28A, SNAI2, UBAC2, TGFA, WIF1, CDH1, ENO2, GSTM3, RECK, CLCA4, ACTB, MPO, CSF3R, HSPG2, TXNIP, PLEKHN1, TYMS, PLCG1, TFAP2E, CASP3, GAPDH, TLNRD1, DEK, NFKB1, CCDC112, TSC1, UPK2, C11orf65, SYTL2, FADD, CERS2, METTL3, CDH13, CTNNA3, BAX, GLI1, SDF4, LRRC56, GNB1, SLC2A7, MGAT5, IL22RA1, SCNN1D, PLPPR5, GATA3, SLC14A1, CDKN1C, JTB, CASP9, CTNNBIP1, C1orf87, CSF1, PIK3CD, HLA-A, MEMO1, IGFBP7, TAS1R3, PTCH2, RAB27A, MCL1, ADAR, PAX5, HAND2, SKI, STMN1, PRKCA, S100A14, JUP, ELAPOR1, CCND3, NOS3, TEK, APC, PRKCZ, EPHA4, MYSM1, CDK1, VDR, MIIP, PTBP2, PTGS1, CMPK1, SNIP1, UBIAD1, FBXO2, BCL2, KLHL21, IFNA2, TLR4, FASLG, CCL26, PLA2G2A, TNFRSF10B, CDKN2B, PDCD1, LMOD1, ITGA3, SFRP1, TIMP1, ATP7B, FLT4, ARAF, NPPA, CCL21, TLR2, DAPK3, MAPK14, IFNA1, TMEM238L, PAQR7, DLL4, ZNF154, ANGPTL7, FSCN1, SYNPO2, HES5, KAZN, CLCNKA, MSH6, MMP8, TUG1, RAD51, CDA, STAG2, UTS2, BIRC7, SHMT1, CEACAM1, HRAS, HAS1, CREB3L4, PPIG, SDHB, MAPKAPK2, TACC3, FBXO42, E2F1, SNX16, CSMD2, DNAJC11, DENND2D, PATJ, MAD2L2, AIRIM, PPARD, VIM, IL1A, BLM, CASP8, BRCA2, BCAS2, ADGRL2, TGFBR3, S100A9, INTS11, CREBBP, AURKA, FASN, E2F2, RPL5, TXNRD1, SP1, TBP, CTSD, TXN, ABCC2, MDM2, CFAP74, NF1, VPS13D, KRAS, LZTS1, RRM1, PTCH1, MIB2, ICAM1, PADI2, MMP1, RB1, MNX1, CTRC, IL6, LONP2, DHFR, HMBS, SSX2IP, CORT, ID1, ATM, BRDT, NOS1AP, SLC16A4, FOXM1, CCNL2, DNAJC16, CSF2, CTH, GSTP1, CGB7, XRCC5, CALR, TKT, LZIC, CIROZ, SAMD11, UQCRH, CYP1A2, ACTL8, HPDL, PTEN, SLC25A33, P3H1, ROBO1, CCNE1, MT-CYB, ITGB3BP, RALB, MSH2, PBOV1, RER1, ACOT7, TMEFF2, FCGR2B, LMO4, MACF1, FN1, GUCA2B, RABGAP1L, ITLN1, SPARC, RCC1, FCGR2A, CD55, TNFRSF14, ITGB1, GAS1, SAMD13, UBE4B, PMVK, SULT1A1, TPRG1L, POLD1, TNFRSF25, RSRP1, SFRP5, TMCO1, EDN1, HSP90AA1, FGF1, SRC, XRCC1, PXN, CHKA, KDM5B, PIK3R2, SLITRK6, TAS1R1, GLIPR1, POU5F1, IL2RB, IL13, MLH1, NFE2L2, CD44, E2F3, NPHP4, APAF1, KRT7, ARHGEF11, RSPO1, VEGFB, CLIC4, IFI27, TNFRSF10A, DFFB, RNF207, CDK6, TENT5B, SZRD1, CA14, LPAR3, NECTIN4, CXCL8, SFN, RPS27, CTNNA1, ST6GALNAC5, EPHB2, KMT2D, CCL2, ITGAE, FANCA, MEGF6, ELAVL4, SERPINE1, TMEM129, HGF, RBFOX2, SOX4, PANK4, PHF13, SH3BGRL3, ZNF224, LRRC47, CTTN, DNAJB4, FGF9, FABP3, RASSF1, IL23R, LMNA, CD82, NADK, TLR7, PLAU, MMP3, OTUD7B, ADA, CFAP45, SPINK1, CEP104, FOLH1, NMNAT1, UCHL5, LCK, CYP4Z1, ZBTB48, CDH2, CHEK2, YIPF1, NRG1, PPARG

Column: mmc5.xlsx-Sheet1-Table_S4_367_of_8600_DEGs_were_associated_with_OS_in_the_TCGA-BLCA_cohort
Genes (208): AHNAK, NIBAN1, APOBEC3H, ZNF692, ATP8B2, OCIAD2, EVC, ADAMTSL1, CNTN1, AMIGO2, KCNJ15, HDAC10, SCEL, TRIML1, CLIC4, CYP2C8, FLNC, ZSCAN16, DUSP2, EPDR1, NES, JAM3, AHNAK2, NKX6-2, PCDH18, MXRA7, YDJC, ZNF600, SRCIN1, PTPRR, THSD4, SLC2A3, B3GALT2, XAGE2, SERPINB12, SLC45A3, CASP6, P3H4, FAM43A, LRFN2, ENTPD2, SPRN, PCOLCE2, PPP1R35, SPDYA, COL5A3, LRIG1, LRP1, OAS1, GLI2, CGB5, SLC13A5, PLOD1, LDLR, ENGASE, HOXB5, DSEL, HOXB3, FAM110B, BLOC1S3, GAS7, PAQR6, TGFB3, ELN, SETBP1, PCDHB8, RASGEF1C, TCF4, CCDC80, DPYSL2, PDLIM2, CYTL1, OTX2, HSPG2, ABCC9, PNMA1, COL14A1, RUNX2, ETV7, LIME1, NTNG1, SERPINB7, CGB3, GSN, MAP1B, CALD1, ZNF432, STAC3, MAP1A, HOXC8, SRPX, CRYGS, PMEPA1, TBX1, TIPE3, ZHX3, FBN1, CNKSR1, P3H1, COL6A2, TGFBI, CTSE, MSRB3, SVIL, SEC23A, FBXO6, AIFM3, EFEMP1, HTR2B, TNFAIP2, PTGER3, DPYSL3, CLDN6, OSBPL10, UNC5C, TPST1, GRIK2, GBX2, FAM180A, GAS6, CRTAC1, CRYAB, LRRC32, EMP1, SERPINB2, EDNRA, CCDC14, PDGFRA, RAB17, STXBP6, SLC25A48, CSPG4, FBN2, KRTAP2-3, MST1R, PPEF1, ACRBP, POLR3G, ZNF841, SCG2, ADAMTS15, KCNE4, NID1, NAPSA, GOLGA8A, RSRP1, PRKG1, PCDHGC3, LAMA2, DNMT3L, C1orf105, PID1, CHMP4C, CATSPERH, FLRT2, SLC7A9, CLK2, SERPINF1, POU5F1, CATSPER4, RBMS3, UNC5CL, CTHRC1, PCDHGA2, TMTC1, WDR97, ANO9, KIF26A, ADAMTS16, MFAP5, ATAT1, ECM1, CTU1, NAV3, PROS1, STK32B, IGF1, TCHH, SATB1, APOL1, DLX1, TEX26, CCNL2, DCAF4L1, KANK4, PLEKHG4B, CPT1B, PABPC1L, NEFL, ANXA1, SLC1A6, ARVCF, SULT1A3, RAD9A, NGF, CRNN, TMC6, SP6, APOL4, MTG1, ADAMTS12, ABRACL, NRP2, PPY, C1orf159, F2RL2, GULP1, DRD5

Column: mmc6.xlsx-Sheet1-Table_S8_The_Top_100_genes_mostly_associated_with_EGFR_MAP2K1_and_NFE2L2_in_BLCA
Genes (232): TIPIN, CLINT1, GMPS, MTPN, KCMF1, OGFOD1, COPS2, YARS1, PLEKHB2, CHCHD2, ACTR3, MFAP1, BTBD1, KPNA6, RDH12, DUSP19, RHBDD1, CPSF2, RYK, AP4E1, STAM2, ZNF705G, CLASP1, KRT2, SIN3A, UBE2A, MMS22L, DCAF17, KRT1, LEO1, CSNK1G1, KPNB1, EIF4E, AGPS, NAA25, TMOD3, SEC61G, MFSD6, HNRNPK, SELENOT, SLC33A1, PAFAH1B1, GORASP2, PTPN4, GATAD2A, CILK1, ZNF639, MARCHF7, SRPK2, KDM1B, CHD9, PSPH, ECT2, RRP15, SP1, CWC22, TANK, ZNF592, UBR3, PHF3, ACBD3, FBXO34, RBM43, NFKB1, ZNF609, SMAD2, CLPX, HHLA1, STRN, PTGES3, CASP8, RAB7A, UBQLN1, PDS5A, MORF4L1, BMPR2, LRRC57, GABPB1, PSME3, DDX18, SEC24A, FSCN1, PPP3R1, RFX7, RNF146, ZC3H15, MCC, HNRNPA2B1, KIF20B, SCRN3, IREB2, RBAK, CCNB2, MYNN, HAUS2, GDI2, PTP4A1, PAK2, TUBA1C, SYNCRIP, ATRX, SLC4A1AP, YME1L1, VWA8, CUL2, TP63, TMTC3, ARHGAP11A, KIF23, MTX2, WAC, PRKRA, KCTD18, PRC1, BZW1, TMEM185B, TMEM87B, BAZ2B, ABLIM1, INO80D, GTF3C3, INTS14, ASB7, MEIOB, CTNND1, EIF4H, RAB8A, TUBGCP4, TANC1, SGO2, ORC4, MAT2B, KPNA4, MBD5, SLC12A6, LNX2, UBE3C, VOPP1, UBXN4, NCKAP1, DTWD2, MAPKAPK5, IARS2, YWHAG, DYNC1I2, ZC3H11A, NSUN3, PRPF40A, ZBTB41, ARIH1, WFDC5, HDGFL3, MRPS17, PITPNM3, RAB3GAP1, REST, PPIG, ATF2, UBXN7, TARDBP, UBE2H, ACTR2, BPIFC, ZFP91, RIF1, IRF2, INPP1, USP8, KRT73, EIF3J, RIPK4, HNRNPU, RNF111, DNAJB14, MAP3K2, XPO1, IDH3A, NAA50, FASTKD2, PGGT1B, ACVR1, MMADHC, GIGYF2, GSTCD, SLC25A12, DPP8, RAD23B, SLC7A5, MAPK6, CTDSPL2, SP3, TOP1, INO80, CCT6A, PTPN11, KLF3, IQGAP1, PLEKHA3, BBX, ORC2, PIKFYVE, UQCRFS1, LMAN1, RANBP2, LANCL2, THEM5, ELF1, COMMD2, RIT1, KMT2E, RCC1, NIPA2, NIPSNAP2, SRSF3, GPD2, NEDD1, OR5M9, ZWILCH, ZNF713, SMIM15, RSPRY1, EPC2, PTPRK, ACER1, BLOC1S6, MCMBP, TLK1, CDH4, FRK, LANCL1, SUMF2, PDCD10
